Paper: PMC11811271
Gene lists read by software from the paper's tables and supplementary files (Rummagene). Names were converted to human gene symbols, whatever the organism studied; row order is not kept.

Column: 41598_2025_88664_MOESM3_ESM.pdf-0-id
Genes (37): RPGRIP1L, RNASEH2C, PMVK, NDUFS3, NCOA1, PPP4R1, VMP1, RPP25L, RTP4, CIAO2B, SNRPC, MICAL2, LAMTOR2, ABRACL, GPCPD1, CTPS1, MRPS30, ATP5IF1, SOD1, UQCRFS1, PREX1, EID2, HDDC3, SAP18, BANP, GRAMD1C, MRPL14, DBI, NDUFAB1, STARD7, SFXN5, ARHGAP11B, KARS1, AGO2, MRPL41, TMED9, EFR3A

Column: 41598_2025_88664_MOESM3_ESM.pdf-1-HOOK3
Genes (40): DMAC1, B3GALT6, MAPK1, KIAA0232, CD38, TRIM69, B2M, PSMB6, POMP, SLMAP, DNPH1, MAGEH1, CPPED1, ABCC6, HLA-DRA, TMCC1, CNDP2, MRPL11, ATP5MC3, DYNC1I2, SMURF2, MRPS33, TBL1X, MED13L, KLF7, IQGAP2, NDUFB10, COX5B, HSP90AA1, FNTA, LSM2, APOL6, DOCK5, ATP2B1, PAK2, TBXAS1, GKAP1, ARHGAP26, MED18, SNX12

Column: 41598_2025_88664_MOESM3_ESM.pdf-2-CASP7
Genes (38): CKS1B, USP1, GADD45GIP1, MAML3, RDH14, RPS6KA5, SIGMAR1, NDUFB11, CEACAM4, NDUFA6, TMEM65, NASP, CRY1, ERP29, DDX1, RAN, MED8, KAT2A, TBC1D23, MRPS18B, ZNF93, AKIP1, RTRAF, NCBP2, CAB39, BLTP3B, SYTL3, PLAAT4, CDK19, SMARCAL1, PSMG4, PHLPP1, CUTA, EIF3F, TCP11L2, CHST11, BST2, FAABTP

Column: 41598_2025_88664_MOESM3_ESM.pdf-3-PTRHD1
Genes (36): RBM8A, MATCAP2, BOLA2B, DOCK11, NHLRC2, EIF3G, CCNQ, ATL2, PRPF19, NDUFA1, NR6A1, ATP5MC2, DDX21, RPL41, HLA-DPA1, CAMK1D, DCTN3, SRP72, PEX39, LMTK1, TOP3A, RPS21, UQCRQ, PPIA, REPS2, CYRIA, KIAA1143, NCBP2AS2, RPL36, UQCR10, ZFAND3, TIMM13, UIMC1, SVIL, RPA3, UQCC2

Column: 41598_2025_88664_MOESM3_ESM.pdf-4-AHCTF1
Genes (39): ANAPC11, CASS4, COMMD4, VPS8, NHS, CCNJL, AREL1, RPS2, BRI3, COA4, RPL37, SPAG9, MRPL52, UBTD1, COX5A, SNU13, NDUFS5, GLT1D1, JADE1, IDH2, EBNA1BP2, COX4I1, SSH2, SGK1, NCOA2, ROMO1, ZRANB1, AURKAIP1, SDC2, UBAP2L, ATP5PF, NDUFB2, EXT1, POLE4, NDE1, GNAQ, TSPAN15, IGF1R, SIN3A

Column: 41598_2025_88664_MOESM3_ESM.pdf-5-DAZAP1
Genes (40): VAMP5, PPM1H, IRF7, PPM1D, FOXO3, CMTM4, PSMA7, PCBD1, HOXA1, DUSP23, USP30, ADIPOR2, PGAM1, DPM3, PNPLA4, ACP3, EFHC2, ATP5F1E, JRKL, RPL36AL, SIK3, TARS1, EXOSC10, NUP153, LRRC58, UQCRB, INKA2, TMEM208, RPL10A, ARPC5L, GSDMD, LIPA, KMT2C, MRPL51, ZNF408, TMEM258, NME1-NME2, CHCHD10, HNRNPA2B1, COA3

Column: 41598_2025_88664_MOESM3_ESM.pdf-6-SMIM15
Genes (38): B4GALT7, KDM4B, DYRK1A, NECAP2, ST3GAL4, TOR1A, ZNF557, USP4, IFIT5, B4GALT4, QTMAN, NIBAN1, MTDH, NDUFA3, DNAJA1, AFG1L, FSTL5, SCO1, KDM5B, AGO1, ENKD1, HSD17B10, TMEM71, ANKRD6, CCT6A, PLCB1, RAD51AP1, RPL11, CACNA1D, RNF169, CISD1, AP1S2, PHF12, RPS20, TLR7, OSBPL9, FAM234A, COIL
